Gene lists read by software from the paper's tables and supplementary files (Rummagene). Names were converted to human gene symbols, whatever the organism studied; row order is not kept.

Genes (5): IL6 IL2 GAPDH IL4 IL10
Column: kjp-56-1-53.nxml--Cytokine
Caption: to sequences found in the literature. The housekeeping gene GAPDH was used as controls (**Table 1**)  Oligonucleotides use in real-time PCRGAPDHIL-6IFNγIL-2IL-10TNFαIL-4

Paper: PMC5858668
